Gene lists read by software from the paper's tables and supplementary files (Rummagene). Names were converted to human gene symbols, whatever the organism studied; row order is not kept.

Genes (7): APC, PIK3CA, ERBB2, ERBB3, TP53, SMAD4, BRAF
Column: v1.xml-Table_4-Mutation_statusmutant_vs_non-mutated

Paper: PMC8755593
